Paper: PMC3601742
Source: Rummagene, which extracts columns of genes from supplementary tables. Genes are given as human symbols even where the study used another organism, and not in the table's order.

Column: v1.xml-Table_1-TOTAL_LDL
Genes (50): IQCJ-SCHIP1, CEP83, CDKAL1, CPEB2, LIPC, HOMER1, GDF10, GLI3, EGLN3, KIAA1217, FTMT, CBLN4, FAM167A, ASPSCR1, B3GAT2, ADARB2, DYNC1LI2, EMCN, DISC1, KRTAP5-6, APOB, ABCC11, CRACR2A, ADGRD1, BZW2, CDH8, LRATD2, CSMD1, COL27A1, CETP, CDH4, ABCC12, MINDY2, CACNG3, ATP6V1G1, LMO7, ACOXL, KIT, EEPD1, GDF2, FSHR, TERB1, BTG4, CPNE4, BCL2L11, DEFB123, HAAO, CRIPT, FLRT2, DEFB119
